Source: Rummagene, which extracts columns of genes from supplementary tables. Genes are given as human symbols even where the study used another organism, and not in the table's order.

Genes (9): AP3B1, GZMB, ITK, LYST, PRF1, RAB27A, STX11, STXBP2, UNC13D
Column: CTM2-11-e393.nxml--Gene
Caption: detailed NGS procedure has been reported in previous literature. 8 As described in Table **2**  The EBV‐DNA load and genetic characteristics of 10 late‐onset primary HLH cases and their familiesAP3B1NormalLYSTUNC13DPRF1STX11STX11(hom)ITKSTXBP2UNC13D UNC13DGZMBRAB27A

Paper: PMC8161514
